Paper: PMC12034142
Source: Rummagene, which extracts columns of genes from supplementary tables. Genes are given as human symbols even where the study used another organism, and not in the table's order.

Column: 12917_2025_Article_4744.nxml-Table_1-Gene_symbol
Genes (9): PSMB4, CASP3, BCL2, GDF9, SNRPD3, HSD3B2, PCNA, CYP19A1, STAR
